Gene lists read by software from the paper's tables and supplementary files (Rummagene). Names were converted to human gene symbols, whatever the organism studied; row order is not kept.

Genes (245): WEE1, RIPK2, NUAK2, CAMK2D, PYGB, COQ8A, AK2, MAP2K1, SRC, CAMK4, ACVR2B, EIF4G1, FER, NLK, ERN2, FRK, MAPK10, TNK2, CSK, CDK4, EPHA4, TGFBR1, CSNK1D, ACVR1, SLK, COMT, AKT2, PIP4K2C, PRKCA, TYK2, GRAMD1A, ACVR1B, PRKD2, CDK3, JAK1, RIPK3, STK11, PDGFRB, PRKCQ, EPHB3, IGF1R, DNAJA1, BMPR1A, CSNK1A1, MET, CILK1, CSNK2A2, BRAF, LIMK2, PHKG2, MAP3K11, EPHB2, MAP4K1, HCK, PRKCD, PRKG1, BUB1, PTK2, FGFR1, FLT3, ULK3, CSNK1G2, ADCK1, PIM2, DYRK1A, MAPK3, CLK3, EPHA1, ERN1, TBK1, AURKA, MST1R, YES1, PKN1, PRKCB, MARK3, IRAK1, ABL1, CDK13, AAK1, TAOK2, SLC16A3, CDK6, MAP2K5, BMP2K, CIT, STK4, PRKX, PRKAG1, ARAF, GSK3A, ROCK2, EPHA2, PRKACB, LATS1, CDK18, LCK, PLK4, MAP2K2, RPS6KA6, AKT3, CSNK1E, CAMKK2, STK10, MAP3K5, MAPK1, TGFBR2, MAP3K2, EPHA5, CDK16, RPS6KA1, PSMG1, STK16, CERS2, SYK, CDK17, IKBKE, RPL35A, RPS6KA4, TP53RK, TAOK3, CDK2, CDKL5, RPS6KA5, STK26, CAMK2G, EPHB4, IRAK3, CDC42BPB, MARK2, SYNGR2, CLK2, BMPR1B, MAP4K3, TESK1, PRKCI, FES, MAPK14, FGR, DDR1, MINK1, MAP3K20, MAPKAPK3, MAP2K6, EIF2AK1, TNK1, TNIK, NEK1, MAP4K5, PFKP, MAPKAPK5, INSR, CDK7, PKMYT1, PLK1, MARK4, MAPK9, CDC7, PRKAG2, MYLK, PAK2, PLA2G2A, PIP4K2A, PTK2B, PAK6, JAK2, ROCK1, CLK4, DDR2, CDK9, NTRK1, MAP4K2, GSK3B, STK3, MAPKAPK2, MAPK11, CDK12, MAPK15, SIK3, NME2, CDC42BPA, SIK2, MAP4K4, ACVRL1, RPL4, TEC, PKN2, CLK1, KLHL6, MELK, CDK5, ADK, BTK, PRKACA, MAPK7, GAK, PRKACG, LYN, PYGL, AKT1, EPHA7, ACOX3, ULK1, PIM1, MAP3K1, RPL10, GRK2, CMPK1, EGFR, CDC42BPG, STK24, BMPR2, PTK6, PRKD3, EPHB6, CSNK1G3, RPS6KB1, TAOK1, NEK9, NEK7, CDK1, AURKB, RPS6KA3, CSNK1G1, MAP3K4, PDXK, SLC5A1, MAP2K3, AP1G1, STK38L, ABL2, PAK4, KIT, IRAK4, AIMP1, MAP3K3, FYN, RET, MYLK3, MAP3K6, PRKAA1, MAPK8, NEK3, CHEK1, LIMK1
Column: 41467_2023_43696_MOESM4_ESM.xlsx-Supplemental_Data1-Gene_names
Caption: classifications obtained by CurveCurator showed 97% consistency with the original manual analysis (Supplementary Data **1**)  Supplementary Data 1

Paper: PMC10689459
